Paper: PMC6754789
Gene lists read by software from the paper's tables and supplementary files (Rummagene). Names were converted to human gene symbols, whatever the organism studied; row order is not kept.

Column: NIHMS1532552-supplement-2.xlsx-Table_S3-Unnamed_17
Caption: × 10−5 < P < 1 × 10−7 PM-sensitive CpG sites (Tables 3 and **S3**)
Genes (23): ADAP1, AKAP8, AKT2, ATPAF2, CARD11, CCM2L, CDC14C, CFTR, CTSZ, CYP2E1, DPYSL5, LGALSL, LIF, LYPD3, MEOX2, NOVA2, PGK2, RNPC3, SH3TC1, SLC7A1, TAF7, TRIM72, TTC27
